Paper: PMC11913833
Source: Rummagene, which extracts columns of genes from supplementary tables. Genes are given as human symbols even where the study used another organism, and not in the table's order.

Column: Table_1.docx-2-Genes
Genes (6): GAPDH, NFKB1, NLRP3, NOD1, TJP1, TLR2
